Paper: PMC6969005
Source: Rummagene, which extracts columns of genes from supplementary tables. Genes are given as human symbols even where the study used another organism, and not in the table's order.

Column: 428_2019_Article_2683.nxml--Gene
Caption: chromosomes into small fragments that are stitched together in a random order and orientation [**3**]  Overview of recurrent alterations found in conventional osteosarcomaTP53RB1MYCCCNE1DLG2COPS3AURKBPTENCDKN2AATRXCDK4MDM2IGF1RAKTRECQL4WRNBLM
Genes (17): AKT1, ATRX, AURKB, BLM, CCNE1, CDK4, CDKN2A, COPS3, DLG2, IGF1R, MDM2, MYC, PTEN, RB1, RECQL4, TP53, WRN
